Paper: PMC8765246
Gene lists read by software from the paper's tables and supplementary files (Rummagene). Names were converted to human gene symbols, whatever the organism studied; row order is not kept.

Column: TACS_25_2006310.nxml--Genes
Caption: genomic regions and the most significant genes (UPF2: p-value 5.48E-05 and GAB2: p-value 6.96E-05) (**Table 1**)  The significant detected single nucleotide polymorphisms (SNPs) (top 5 in each phenotype) and encompassing genes in cross-population phenotype-associated variant (XP-PAV)DSCAMGAB2ZNF366TP73RUNX1UPF2CPA6ECHDC3PARP14
Genes (9): PARP14 UPF2 GAB2 ECHDC3 DSCAM CPA6 ZNF366 RUNX1 TP73
